Gene lists read by software from the paper's tables and supplementary files (Rummagene). Names were converted to human gene symbols, whatever the organism studied; row order is not kept.

Genes (229): ABHD17C, ADGRF1, ADGRG6, ADRB1, AGR2, AHR, ALDH1A3, ALOX5, ANKRD22, ANKRD36B, ANXA10, ANXA3, ANXA4, AP1AR, ARHGAP24, ARHGAP27, ARHGAP42, ARHGEF10L, ARL14, B3GALT5, B3GNT3, B3GNT5, BACH1, BAIAP2L1, BCAS1, BCL10, BCL2L14, BCL2L15, C1orf116, C4BPB, C6orf132, CAPN8, CARD11, CCDC198, CCL20, CD24, CD55, CDH17, CEACAM1, CEP126, CHKA, CHMP2B, CHMP4C, CLMP, COL17A1, CPM, CRYZ, CTSE, CTTNBP2NL, CXADR, CXCL3, CYP24A1, CYP3A5, DAPK1, DDR1, DENND2D, DGKA, DHRS9, DIAPH2, DLG3, DPP4, DSC2, DSG2, DSP, DUOX2, DUSP5, EDN1, EEPD1, EHF, ELF3, EPB41L1, EPCAM, EPS8L3, ERBB3, ESRP1, F11R, F2RL1, FAM110C, FAM135A, FAM3C, FERMT1, FGD4, FGD6, FGFBP1, FLRT3, FMO5, FOS, FRMD4B, FRMD5, FUT2, FUT4, FUT8, GALC, GALNT5, GCNT3, GDA, GPR87, GPRC5A, GPX2, GREB1L, HAVCR1, HKDC1, HNF4A, HNF4G, HS3ST1, HSD17B2, HSPG2, IFNAR2, IGFBP1, IL20RA, INAVA, INSC, IRS2, ITGA6, ITGB6, JPH1, KBTBD12, KCNK1, KCNK5, KIAA0040, KIF13B, KLF3, KLF5, LAMB3, LAMC2, LCN2, LGALS3, LGALS4, LGMN, LIMA1, LIPH, LMO7, LPCAT4, LRATD2, LRRC1, LSR, MAL2, MANSC1, MBOAT1, MCU, MIA2, MMP28, MST1R, MTMR11, MUC13, MYH15, MYO5C, MYO6, NIPAL1, NMUR2, NR0B2, NR5A2, NXPE2, OAS1, P2RY2, PAQR8, PARD6B, PATJ, PCSK5, PELI2, PERP, PFKFB2, PIK3CG, PIWIL4, PKN2, PLA2R1, PLEKHA1, PLEKHA6, PLS1, PPP1R13B, PPP1R1C, PRELID2, PROSER2, PRSS3, PTPRH, RASA1, RASEF, RASSF6, RBM47, RBPMS, RHOF, SAMD12, SAMD5, SAT1, SAV1, SDCBP, SDR16C5, SEMA4B, SERPINA3, SERPINB5, SFR1, SH3D19, SHROOM3, SLC16A5, SLC22A3, SLC35D2, SLC35F3, SLC37A1, SLCO1B1, SLCO1B3, SPATA6L, SPINT1, SPINT2, SQOR, STEAP1, STEAP2, STN1, TACSTD2, TC2N, TES, TESC, TINAGL1, TM4SF4, TMC7, TMEM144, TMTC2, TOX3, TRIB3, TRIM31, TRNP1, TSPAN3, UPK1B, VNN1, VPS37B, VSIG1, WWC1, ZHX2, ZNF165, ZNF438
Column: 42003_2026_10685_MOESM4_ESM.xlsx-HNF1A-activated_Abel_et_al-gene

Genes (54): ADGRG6, ANXA3, ARHGAP42, B3GNT3, B3GNT5, CHMP2B, CHMP4C, COL17A1, CTTNBP2NL, DHRS9, DSC2, DSG2, DSP, ESRP1, FAM3C, FERMT1, FGD4, FGD6, FGFBP1, FLRT3, FRMD5, GPR87, GPRC5A, GREB1L, HAVCR1, IL20RA, ITGA6, ITGB6, KLF3, LAMB3, LAMC2, LIPH, LMO7, LRATD2, LRRC1, MIA2, MMP28, MYO5C, OAS1, P2RY2, PATJ, PERP, PKN2, PLS1, RASA1, RHOF, SAV1, SDR16C5, SEMA4B, SERPINB5, SHROOM3, SPINT2, STN1, TES
Column: 42003_2026_10685_MOESM4_ESM.xlsx-HNF1A-survival_Abel_et_al-gene

Genes (45): ABCB6, AKR1B1, AKR1C1, AKR1C2, ANPEP, CACNA2D1, CDON, CITED2, CMKLR2, CSF1, CTSD, CYTIP, EPHX1, FABP4, G6PD, GATA2, GJA1, HEG1, HMOX1, IL6, ITPR2, LIMCH1, MACIR, MAMDC2, MGP, MRC2, OSBPL6, OSGIN1, OTULINL, P3H2, PPP2R2B, PYGL, RGS4, SNAI1, SPARC, SPECC1, STC1, SYDE2, SYNM, TBC1D4, THBS1, TNFSF10, TTLL7, ZEB2, ZSCAN31
Column: 42003_2026_10685_MOESM4_ESM.xlsx-HNF1A-repressed_Abel_et_al-gene

Genes (23): AGR2, AGR3, ANXA10, CDH17, CEACAM6, CLRN3, CTSE, CYP3A7, FAM3D, KRT20, LGALS4, LYZ, MYO1A, PLA2G10, PRR15L, REG4, SPINK4, ST6GALNAC1, TFF1, TFF2, TFF3, TSPAN8, VSIG2
Column: 42003_2026_10685_MOESM4_ESM.xlsx-Moffitt_Classical_Signature-BTNL8

Genes (22): ANXA8L1, AREG, CST6, CTSV, DHRS9, FGFBP1, GPR87, KRT15, KRT6A, KRT6C, KRT7, LEMD1, LY6D, S100A2, SACK1A, SCEL, SERPINB3, SERPINB4, SLC2A1, SPRR1B, SPRR3, TNS4
Column: 42003_2026_10685_MOESM4_ESM.xlsx-Moffitt_Basal_Signature-VGLL1

Genes (20): AGR2, ATP10B, CAPN8, CEACAM5, CEACAM6, ELF3, ERBB3, FOXQ1, FXYD3, GPRC6A, GPX2, MUC13, PLS1, S100P, SDR16C5, ST6GALNAC1, TFF1, TFF3, TOX3, TSPAN8
Column: 42003_2026_10685_MOESM4_ESM.xlsx-Collisson_Classical_Signature-TMEM45B

Genes (17): AHNAK2, CALHM6, CAV1, CKS2, FERMT1, GPM6B, HK2, LOX, NT5E, PAPPA, PHLDA1, PMAIP1, S100A2, SLC16A1, SLC2A3, SLC5A3, TWIST1
Column: 42003_2026_10685_MOESM4_ESM.xlsx-Collisson_QM_Signature-AIM2

Genes (1219): A1CF, A4GNT, ABAT, ABCA10, ABCA3, ABCB1, ABCC3, ABCC6, ABCC8, ABCD3, ABHD14B, ABHD17C, ABHD2, ABLIM1, ABTB2, ACACB, ACADS, ACBD4, ACBD5, ACE, ACE2, ACER2, ACHE, ACOX1, ACSL5, ACSM1, ACSM3, ACSS1, ACSS2, ACTL10, ACY3, ADAM28, ADAMTSL2, ADAP1, ADCY1, ADCY5, ADCY6, ADD3, ADGRD1, ADGRG7, ADH6, ADM2, ADRA2A, ADRB1, AGBL3, AGFG2, AGMAT, AGR2, AGR3, AGT, AHCYL2, AKAP19, AKR1B10, AKR1C3, AKR1C4, AKR7A3, AKR7L, ALAD, ALDH1A1, ALDH2, ALDOB, ALKAL1, ALPI, AMER3, AMIGO1, AMN, AMOT, ANG, ANKDD1B, ANKFN1, ANKRD18A, ANKRD22, ANKRD34A, ANKRD40CL, ANKS4B, ANO5, ANO7, ANXA10, ANXA13, ANXA4, AP1M2, APOBEC1, APOD, AQP11, ARFGEF3, ARHGAP26, ARHGAP27, ARHGAP44, ARHGAP6, ARHGEF37, ARHGEF38, ARHGEF5, ARL6IP1, ARRB1, ARSD, ARSL, ART4, ASL, ASPHD2, ASPRV1, ASRGL1, ATP10B, ATP11A, ATP13A4, ATP1B1, ATP1B2, ATP2A3, ATP6V0E2, ATP7B, ATP8A1, ATP8B1, ATP9A, AXDND1, AZGP1, B3GALT5, B3GNT7, B4GALT4, BACE2, BAIAP2L1, BAIAP2L2, BCAS1, BCL11B, BCL2L14, BCL2L15, BCO1, BDH1, BEND7, BEST4, BICDL1, BICDL2, BKGD, BLNK, BMERB1, BMP4, BMP5, BNIP5, BRI3BP, BSN, BSPRY, BTC, BTG2, BTNL8, BTNL9, C11orf52, C11orf86, C12orf75, C1QTNF7, C1orf115, C1orf116, C1orf21, C1orf210, C1orf226, C2CD2L, C2CD4B, C2orf72, C4BPB, C4orf33, C5orf63, C7, C9orf152, CA13, CA14, CA8, CABLES1, CACFD1, CACNA1A, CACNA1D, CACNA1H, CACNA2D2, CADPS, CADPS2, CALML4, CALY, CAMSAP3, CAPN13, CAPN5, CAPN6, CAPN8, CAPN9, CARD11, CARMIL3, CARNS1, CASR, CASZ1, CATSPERB, CBX7, CCDC148, CCDC198, CCDC68, CCL15, CCNI2, CCR6, CCRL2, CCSER1, CD164, CDC42BPA, CDC50B, CDH1, CDH17, CDH6, CDHR2, CDHR3, CDHR5, CDR2L, CDS1, CDX2, CEACAM18, CEACAM5, CEACAM6, CEBPA, CELF3, CEMIP2, CENPV, CES2, CES3, CFAP65, CFTR, CGN, CHDH, CHGA, CHN2, CHP1, CHST5, CIDEC, CILK1, CIMIP2C, CISD3, CKMT1A, CKMT1B, CKMT2, CLCN1, CLCN3, CLDN15, CLDN18, CLDN2, CLDN23, CLDN7, CLIC5, CLINT1, CLIP2, CLMN, CLRN3, CLYBL, CMBL, CMPK1, CMTM8, CNKSR2, CNNM1, CNNM4, CNTN4, COBL, COL9A1, COLEC11, COLGALT2, COQ8A, CORO2A, CPA6, CPD, CPEB3, CPLX2, CRACD, CRACR2B, CRB3, CREB3L1, CREB3L3, CRMP1, CRYBA2, CRYL1, CRYM, CST3, CTDSPL, CTNNA3, CTSE, CTSS, CXADR, CXCL14, CXCL16, CXXC4, CYFIP2, CYP2C18, CYP2C19, CYP2C9, CYP2J2, CYP2S1, CYP3A4, CYP3A5, CYP3A7, CYP4F12, CYP4F2, CYP4F3, CYP4V2, CYSTM1, DAG1, DBNDD1, DCDC2, DCHS2, DCX, DDAH1, DDC, DEGS2, DENND11, DENND5B, DEPTOR, DGKQ, DIPK1C, DIRAS2, DISP1, DKK4, DLG3, DMBT1, DMTN, DNAH2, DNAJC22, DNM2, DNMBP, DOK4, DOK6, DOP1B, DPEP1, DPYSL2, DUOX2, DUOXA2, DUSP8, ECRG4, EDEM3, EDN3, EEPD1, EFCC1, EFNA2, ELAPOR1, ELF3, ELL3, ELN, ELOVL6, ELOVL7, ENAM, ENPP4, ENTPD2, ENTPD5, ENTPD8, ENTREP1, EPB41L1, EPB41L4B, EPCAM, EPDR1, EPHA10, EPS8L3, ERBB2, ERBB3, ERICH5, ERLN, ERN2, ESRP2, ETHE1, ETNK1, EXOC3L4, EXOC6, EXPH5, F10, F2RL1, F2RL2, F5, FA2H, FAAH, FAAH2, FAM107B, FAM135A, FAM135B, FAM149A, FAM162B, FAM171A1, FAM174B, FAM177B, FAM221A, FAM3B, FAM3D, FAM47E, FAR2, FARP2, FBLIM1, FBP1, FCGBP, FCGRT, FER1L6, FEZF1, FFAR4, FGD4, FGD5, FGF18, FGF20, FGF9, FGFR4, FHDC1, FHL5, FKBP1B, FLVCR1, FMN1, FMO5, FNBP1L, FNIP2, FOXA2, FOXA3, FOXD2, FOXF1, FOXP4, FOXQ1, FOXS1, FRAT1, FRAT2, FREM1, FREM2, FRK, FRY, FRZB, FUCA1, FUT2, FUT3, FUT4, FUT6, FZD5, FZD8, GABRB3, GADD45G, GAL3ST1, GALM, GALNT12, GALNT4, GALNT6, GALNT7, GATA4, GATA6, GATM, GBA3, GCG, GCKR, GCNT3, GCNT4, GDA, GDPD2, GFPT1, GFUS, GGT7, GIPC2, GIPR, GJB1, GLB1L2, GLI1, GLP2R, GLUD2, GLYCTK, GMDS, GMIP, GNA11, GNA14, GNAZ, GOLM1, GOLPH3L, GPA33, GPBAR1, GPC5, GPD1, GPD1L, GPR160, GPR35, GPR37L1, GPR63, GPRASP1, GPRC5B, GPRIN2, GPT2, GPX2, GRAMD1B, GRAMD4, GRIA4, GRID1, GRID2IP, GRIK3, GRM8, GRP, GRTP1, GSDMB, GSKIP, GSTA1, GSTK1, GSTM3, GSTM4, GUCY2C, H3-3A, HAND2, HDAC11, HDHD3, HEPACAM2, HEPH, HES6, HEYL, HGD, HHEX, HHIP, HHLA2, HID1, HIGD1A, HIP1R, HIPK2, HKDC1, HLF, HMGCLL1, HMGCR, HNF1A, HNF1B, HNF4A, HNF4G, HOOK1, HPGD, HS3ST5, HSD11B2, HSD17B11, HSD17B2, HTR1B, HTR1D, HTR2B, HYAL1, HYKK, ICA1, ICOSLG, IDI1, IFNLR1, IGSF5, IGSF9, IGSF9B, IHH, IL17RB, IL22RA1, IL23R, IL7, ILDR1, ILDR2, INA, INAVA, INMT, INPP1, INPP5J, INSIG1, INSM1, INSR, IQCE, IQGAP2, IRX5, ITIH2, ITPKA, IYD, JADE1, KALRN, KAZALD1, KBTBD11, KBTBD12, KCNA5, KCNE3, KCNH6, KCNH8, KCNIP1, KCNJ11, KCNJ3, KCNK1, KCNK10, KCNK16, KCNK5, KCNMB2, KCNQ1, KCNS2, KCTD14, KIAA0319, KIAA0513, KIAA1549, KIF12, KIF13B, KIF21B, KIF5A, KLC4, KLF2, KLF4, KLF5, KLHDC8A, KLHL23, KLHL3, KPNA7, KSR2, KY, LACTB2, LARGE1, LCOR, LDHD, LDLR, LFNG, LGALS4, LGALS9, LGALS9B, LGALS9C, LGR4, LGR5, LIMA1, LIPE, LIPH, LLGL2, LMO3, LMO4, LMO7, LMTK1, LNX1, LNX2, LONRF2, LONRF3, LPAR2, LPCAT4, LPIN1, LPIN2, LRCH1, LRIG1, LRP10, LRRC19, LRRC31, LRRC36, LRRC66, LRRC75A, LRRC8B, LYZ, LZTS3, MACC1, MACIR, MAGI1, MAGIX, MALRD1, MAN1C1, MAN2A2, MANSC1, MAP3K21, MAP6, MAPK3, MARCHF3, MARCKSL1, MARVELD2, MARVELD3, MAST3, MATCAP2, MATN2, MBNL3, MCF2L, MCU, MECOM, MEIS2, MFSD6, MFSD6L, MGAT3, MGLL, MGST2, MIA2, MID1IP1, MINDY1, MISP, MKRN2OS, MLLT3, MLPH, MLXIPL, MMP15, MNX1, MOB3B, MOGAT2, MOGAT3, MPC2, MRAP2, MS4A8, MSLN, MSMO1, MST1R, MTARC1, MTARC2, MTMR11, MTMR8, MUC1, MUC13, MUC17, MUC3A, MUC5AC, MUCL3, MYCN, MYH14, MYO15B, MYO1A, MYO1D, MYO5B, MYO5C, MYO6, MYO7B, MYOM1, MYORG, MYOZ3, MYRF, MYRFL, NAALADL2, NALCN, NAPEPLD, NBEAL2, NCALD, NCMAP, NCR3LG1, NDNF, NDOR1, NDRG2, NEK3, NEURL1, NHERF4, NKX2-3, NLGN3, NMNAT2, NMUR1, NOS1AP, NOSTRIN, NOX1, NOXA1, NPC1L1, NPDC1, NPNT, NPSR1, NQO1, NR0B2, NR1I2, NR2F6, NR3C2, NRG3, NRIP2, NUDT12, NUDT16, NYAP1, OCLN, ODAM, OLFM4, ONECUT2, ONECUT3, OSBPL7, OTC, OTULINL, OVGP1, OVOL2, P4HTM, PAK3, PANK1, PANK3, PAPPA2, PARD3B, PARD6A, PARD6B, PARM1, PBLD, PBX1, PCDH1, PCDH20, PCDHA3, PCSK2, PCSK5, PDE11A, PDE4C, PDE8B, PDX1, PDZD8, PDZK1IP1, PELI2, PEX11G, PFKFB2, PGAP3, PGAP4, PGCKA1, PGGT1B, PGPEP1, PGR, PHETA1, PHGR1, PHYHIPL, PIGR, PIK3C2B, PIP5K1B, PIWIL1, PIWIL2, PIWIL4, PKDCC, PKDREJ, PKP2, PLA1A, PLA2G10, PLAC8, PLCB4, PLCE1, PLCH1, PLCXD3, PLEKHA6, PLEKHB1, PLEKHH1, PLEKHJ1, PLEKHS1, PLLP, PLS1, PLXNA2, PMEL, PNKD, PNPLA7, POC1B, POC1B-GALNT4, POF1B, POU2AF2, POU2AF3, POU2F3, PPFIA2, PPFIBP2, PPIP5K1, PPM1H, PPM1L, PPM1N, PPP1R14D, PPP1R1B, PPP1R9A, PPP2R5A, PRDM16, PRELID2, PREX2, PRKAA1, PRKACB, PRKCA, PRKCD, PRKG1, PRLR, PROC, PROS1, PRR15, PRR15L, PRSS12, PRSS8, PRXL2B, PSAPL1, PTCH1, PTGDR2, PTPN18, PTPRH, PTPRJ, PTPRN2, PTPRR, PTPRT, QSOX1, RAB11FIP1, RAB11FIP4, RAB17, RAB19, RAB20, RAB25, RAB27B, RAB37, RAB3B, RAB3C, RAB3D, RAB3IP, RAB40B, RAI2, RALGAPA2, RALGPS1, RALYL, RAP1GAP, RAP1GAP2, RAPGEF5, RAPGEFL1, RASEF, RASSF6, RAVER2, RBM47, RBP4, RDH10, RDH12, RDH5, REEP1, REG4, REPIN1, REPS2, RETREG1, RETSAT, RFK, RFLNA, RFX6, RGS5, RGS7, RGS7BP, RHOU, RHPN2, RIMKLA, RINL, RIPK3, RNASE4, RND1, RNF103, RNF128, RNF157, RNF183, RNF186, RNF32, RNF39, RNF43, RNFT2, RNLS, ROBO2, RPH3AL, RPS6KA6, RPS6KL1, RSPH1, RTN1, RTN2, S100P, SACK1E, SAMD10, SAMD11, SAMD12, SAMD13, SAMD5, SARM1, SCAMP2, SCAMP5, SCCPDH, SCD, SCGB2A1, SCGN, SCIN, SCN4B, SCN7A, SCP2, SCTR, SDCBP2, SDR16C5, SEL1L3, SELENBP1, SEMA3G, SEMA4G, SEMG1, SEPHS2, SEPTIN4, SERP2, SEZ6L, SFRP5, SFTA2, SFXN2, SGK2, SGPP2, SGSM1, SGSM3, SH2D4A, SH3BGRL2, SH3RF1, SH3RF2, SHC2, SHH, SHISAL2B, SHROOM1, SHROOM3, SIGLEC8, SIMC1, SIRAL1, SLAIN1, SLC10A5, SLC12A2, SLC13A2, SLC17A5, SLC1A1, SLC25A20, SLC25A23, SLC26A5, SLC26A9, SLC27A2, SLC29A3, SLC2A10, SLC30A10, SLC35A1, SLC35A3, SLC35D1, SLC35D2, SLC37A1, SLC37A4, SLC38A11, SLC39A5, SLC3A1, SLC40A1, SLC41A2, SLC44A3, SLC44A4, SLC45A3, SLC46A3, SLC4A4, SLC4A8, SLC5A1, SLC67A1, SLC67A2, SLC6A19, SLC6A20, SLC7A14, SLC7A4, SLC7A7, SLC9A1, SLC9A2, SLC9A3, SLC9A4, SLC9B2, SLC9D1, SLCO2A1, SLITRK5, SLX1A, SMAD6, SMAGP, SMCO4, SMIM10L2A, SMIM10L2B, SMIM14, SMIM24, SMPD3, SMPDL3A, SMPDL3B, SNAP91, SNX2, SOD1, SORBS2, SORL1, SORT1, SOWAHA, SOWAHB, SOX8, SOX9, SP5, SPATA13, SPATA6, SPATA6L, SPDEF, SPHK2, SPINK1, SPIRE2, SPPL2B, SPRY2, SPTB, SPTBN1, SRC, SSBP3, SSTR1, ST14, ST18, ST6GALNAC1, STARD10, STBD1, STK39, STX19, STXBP6, SULT1B1, SULT1C2, SVIP, SVOP, SYBU, SYDE2, SYK, SYNGR3, SYP, SYT13, SYT14, SYT4, SYTL2, SYTL4, SYTL5, TACC2, TBXAS1, TC2N, TENT5C, TEP1, TESC, TFF1, TFF2, TFF3, THEM6, THRA, THSD7B, TICAM1, TINAG, TJP3, TLCD2, TLCD4, TLDC2, TLN2, TM4SF20, TM4SF4, TM4SF5, TM6SF2, TM7SF2, TM9SF3, TMC4, TMC5, TMEM125, TMEM130, TMEM132C, TMEM132E, TMEM144, TMEM150B, TMEM151A, TMEM163, TMEM164, TMEM168, TMEM176A, TMEM176B, TMEM178B, TMEM204, TMEM220, TMEM229B, TMEM232, TMEM238L, TMEM253, TMEM37, TMEM38A, TMEM45B, TMEM54, TMEM63A, TMEM8B, TMEM92, TMEM97, TMEM98, TMPRSS2, TMPRSS3, TMPRSS5, TMT1A, TMT1B, TMTC4, TNFRSF11A, TNFSF13, TNIK, TNK1, TOM1L1, TOR4A, TOX3, TPD52, TPK1, TPRN, TRAK1, TREH, TRIM10, TRIM15, TRIM2, TRIM31, TRNP1, TRPM4, TRPM5, TRPV6, TSHZ2, TSPAN1, TSPAN12, TSPAN13, TSPAN15, TSPAN3, TSPAN8, TST, TTC22, TTC38, TTC39A, TTC6, TTLL6, TTR, TUNAR, UGT1A1, UGT1A3, UGT1A8, UGT2A3, UGT2B15, UGT8, UNC13B, UNC5CL, USH1C, USP54, VGF, VIL1, VILL, VIPR1, VNN1, VPS13A, VPS36, VSIG1, VSIG10, VSIG2, VSTM5, VWA3B, VWA5B2, VWA7, WFS1, WNT2B, WSCD2, XKR9, XYLT1, ZBTB18, ZBTB7B, ZBTB7C, ZC3H12B, ZC4H2, ZDHHC1, ZDHHC14, ZDHHC23, ZFHX2, ZFPM1, ZFYVE27, ZFYVE28, ZG16B, ZMYND15, ZNF33B, ZNF443, ZNF483, ZNF600, ZNF620, ZNF69, ZNF704, ZNF763, ZNF774, ZNF792, ZNF816, ZNF823, ZNF888, ZSCAN16, ZXDB
Column: 42003_2026_10685_MOESM4_ESM.xlsx-Bailey_Progenitor_Signature-PAQR8

Genes (912): A2ML1, A4GALT, ABCA1, ABHD12B, ABL2, ABTB3, ACKR3, ACP7, ADA, ADAM12, ADAM17, ADAM19, ADAMTS16, ADAMTS4, ADAMTS7, ADARB1, ADAT2, ADGRE2, ADK, ADORA2B, ADRB2, ADSL, ADSS1, AEBP2, AFAP1L1, AGTRAP, AIF1L, AIG1, AIM2, ALPK2, ALYREF, AMPD3, AMZ1, ANGPTL2, ANGPTL4, ANKDD1A, ANKRD33B, ANLN, ANXA1, ANXA8, ANXA8L1, APCDD1L, APLN, APOBEC3A, APOBEC3G, AQP9, ARG2, ARHGAP11A, ARHGAP23, ARHGEF19, ARL4C, ARL4D, ARL6IP6, ARSI, ARSJ, ASAP1, ASPM, ATAD2, ATAD3B, ATP6V1C2, ATP8B3, AUNIP, AURKB, AXL, BAALC, BACH2, BAG2, BAIAP2, BASP1, BCAR3, BCAT1, BEND6, BEX3, BICD2, BIRC5, BLM, BMAL2, BMP1, BMP6, BNC2, BNIP2, BNIPL, BOLA3, BOP1, BRIP1, BUB1, C12orf60, C1QTNF6, C1orf162, C1orf74, C5AR1, C5AR2, C5orf46, C6orf15, CALU, CAPRIN2, CASP14, CAV1, CAVIN1, CBARP, CBX2, CCBE1, CCDC138, CCDC15, CCDC77, CCL13, CCL2, CCL5, CCL8, CCN1, CCN4, CCNA2, CCNB1, CCNB2, CCNE1, CCR1, CCR8, CD109, CD14, CD163, CD163L1, CD209, CD274, CD276, CD300E, CD44, CD70, CD80, CD86, CD9, CDA, CDC20, CDC25C, CDC45, CDC6, CDC7, CDCA2, CDCA3, CDCA4, CDCA5, CDCA7L, CDH13, CDH26, CDK14, CDK5R1, CDK6, CDKN3, CDT1, CEBPB, CELSR1, CENPA, CENPE, CENPH, CENPI, CENPN, CENPU, CENPW, CEP128, CEP170, CEP55, CERCAM, CFAP20DC, CFAP45, CFB, CFL2, CHEK1, CHEK2, CHI3L2, CHST11, CHST15, CHST6, CHSY3, CIP2A, CITED4, CKAP2L, CKS2, CLCA2, CLCA4, CLEC2B, CLEC7A, CLMB, CLMP, CLSPN, CLTCL1, CMKLR2, CMSS1, CMTM3, CMTM7, CNTNAP3, COL11A1, COL12A1, COL13A1, COL1A1, COL1A2, COL3A1, COL4A5, COL4A6, COL5A2, COL5A3, COL6A1, COL6A2, COL6A3, COL7A1, COL8A1, COLEC12, CP, CPA4, CPAP, CPNE2, CPXM1, CRABP2, CRIP2, CRLF1, CSE1L, CSNK1E, CSPG4, CST6, CSTA, CTHRC1, CTLA4, CTPS1, CTSK, CTSL, CTSV, CXCL10, CXCL11, CXCL13, CYB5R2, CYP24A1, CYP27C1, CYTH4, DAAM1, DAW1, DCBLD1, DCBLD2, DCUN1D5, DDB2, DDIAS, DDIT4, DDX47, DENND2C, DENND5A, DEPDC1, DEPDC7, DGCR6, DGCR6L, DIAPH3, DLGAP5, DMKN, DNAH17, DNAJB4, DNAJB5, DOK2, DPYD, DRAP1, DSC3, DSCC1, DSE, DSG3, DTHD1, DTL, DTYMK, DUSP1, DUSP14, DUSP2, DUSP7, DYNLT2B, DYSF, E2F7, EDN2, EGF, EGFR, EIF4A3, EIF4EBP1, ELF5, ELK3, EME1, EMG1, EMP1, EMP3, EN1, ENKUR, ENO1, EPOP, ERCC6L, EREG, ERFE, ERGIC2, ERMN, ERRFI1, ETNK2, ETS1, EVA1A, EXO1, EYA4, FAAP24, FABP5, FADS3, FAH, FAHD2B, FAM131C, FAM20A, FAM216A, FAM234B, FANCB, FANCE, FAP, FAT2, FBLN7, FBXO27, FBXO5, FCGR2A, FCGR2C, FCRLB, FDXR, FEN1, FGD1, FGFBP1, FHOD3, FIRRM, FJX1, FKBP10, FKBP14, FMNL1, FN1, FNDC3B, FOSL1, FOXC1, FOXJ1, FOXM1, FOXP3, FPR2, FPR3, FRMD6, FSCN1, FSIP1, FST, FTH1, FXR1, FYB1, FZD6, G0S2, GAL, GALNT15, GAPDH, GAS1, GAS2L1, GBE1, GBP1, GBP5, GBP6, GCSH, GDF6, GDNF, GFPT2, GGH, GINS1, GINS2, GINS3, GINS4, GJA1, GJB2, GJB5, GJB6, GJC1, GLB1L, GLI3, GLIPR1, GNA15, GOLT1B, GPC1, GPM6B, GPR153, GPR176, GPR19, GPR84, GPR87, GPSM1, GPX7, GSDMC, GTF2A2, GXYLT2, GZMB, H2AC11, H2AC18, H2BC11, HACD1, HAPLN1, HAPLN3, HAS2, HASPIN, HAUS5, HCAR2, HCAR3, HEPHL1, HERC5, HES2, HIF1A, HJURP, HK3, HMGA1, HMGA2, HOMER1, HOMER3, HRAS, HRH1, HRH2, HROB, HSF2BP, HTR7, HTRA1, HYCC1, ICAM1, ICAM5, ICOS, IDO1, IER5, IFI44, IFI44L, IFITM1, IFITM10, IFITM3, IGDCC4, IGF1R, IGFBP6, IGFL1, IKBIP, IL11, IL12RB2, IL13RA2, IL1A, IL1B, IL20RB, IL2RA, IL31RA, IL6, INHBA, INKA1, INSYN2B, INTS13, IPPK, IQCJ-SCHIP1, IRX3, ISG15, ITGA3, ITGA5, ITGB3, ITPKC, ITPRIP, ITPRIPL1, IVL, IZUMO4, JAG2, JARID2, KCNG1, KCNIP3, KCNJ12, KCNMB4, KIF14, KIF18A, KIF18B, KIF20A, KIF23, KIF2C, KIF4A, KIFC1, KIFC3, KLC1, KLC3, KLF10, KLHDC7B, KLHL5, KLK12, KLK13, KLRC2, KNSTRN, KNTC1, KPNA2, KRT13, KRT14, KRT15, KRT16, KRT17, KRT5, KRT6A, KRT6B, KRT6C, KRT81, KYAT1, KYNU, L1CAM, L3HYPDH, LAMA1, LAMA4, LAMB1, LARP6, LBP, LDHA, LDLRAD3, LGALS1, LILRA5, LILRB2, LILRB3, LILRB5, LMCD1, LOX, LOXL2, LOXL3, LOXL4, LPAR1, LPAR3, LPXN, LRP12, LRRC15, LTB4R, LTBR, LY6D, LY6K, LYAR, LYPD3, LYVE1, MAD2L2, MAF, MAGOHB, MAP4K4, MAP6D1, MAP7D3, MAPK11, MAPK12, MAPK15, MAPKBP1, MCC, MCM10, MCM2, MCM4, MCM5, MCM8, MEAK7, MED15, MEDAG, MEFV, METTL8, MGME1, MICALL1, MID2, MLLT11, MMD, MME, MMP13, MMP14, MMP19, MMP2, MMP9, MNAT1, MPHOSPH6, MRC2, MRPL13, MRPL40, MRPL51, MRPL58, MRPS15, MRTO4, MSANTD3, MSH6, MSN, MT1X, MT2A, MTBP, MTFR2, MTHFD1L, MTSS2, MUC15, MYBL1, MYBL2, MYL6B, MYO1B, MYO1G, MYO3B, MYO5A, NABP1, NAMPT, NCAPD2, NCAPG, NCAPH, NCS1, NDC80, NDRG1, NECTIN1, NEMP1, NEMP2, NETO2, NFIL3, NIN, NIPAL4, NOC2L, NOCT, NOD2, NOX5, NRG1, NRIP3, NRM, NRP2, NT5E, NTAQ1, NTF4, NUDCD1, NUDT1, NUF2, NUP85, NXN, ORC1, P2RY6, P3H1, P4HA1, P4HA3, PACSIN3, PADI3, PAK1IP1, PANX2, PAPPA, PARD6G, PARVB, PBK, PC, PCOLCE, PDCD1LG2, PDE4B, PDK1, PDZD2, PGF, PHB2, PHLDB2, PHTF2, PI15, PIR, PITPNC1, PITPNM2, PKMYT1, PKP1, PLAU, PLEKHG5, PLIN2, PLK1, PLK4, PLOD1, PLOD2, PLS3, PLTP, PLXNA1, PMAIP1, POLE2, POLQ, POLR1G, POLR3G, POPDC3, PORCN, POSTN, POTEF, PPFIA4, PPFIBP1, PPP1R14B, PPP2R2C, PPP2R3A, PPP4R4, PRAME, PRIM1, PRNP, PRR11, PRRX1, PRSS23, PSMB7, PSMC3IP, PSTPIP2, PTDSS2, PTGES, PTGS1, PTHLH, PTK7, PTPN13, PTPN2, PTTG1, PTX3, PUM3, PXDN, PYCR3, PYGL, QKI, RAB23, RAB31, RAB38, RAC2, RAC3, RAD51, RAD51AP1, RAD51C, RAD54L, RAET1E, RAET1G, RAI14, RANBP1, RBL1, RCN1, RCN3, RDX, RECQL, RECQL4, RELT, RFC2, RFC4, RFC5, RFX8, RGS10, RGS17, RGS20, RHCG, RHEBL1, RHNO1, RIMKLB, RIPOR3, RMI2, RNASE2, RNASE7, RND3, RNF217, ROBO3, ROS1, RPP40, RRAD, RRAS2, RUMY2, RUNX2, S100A2, S100A3, S100A8, S100A9, S1PR5, SACK1A, SACS, SAMD4A, SAMSN1, SCHIP1, SEMA3A, SEMA3D, SEMA3F, SERPINB3, SERPINB4, SERPINB9, SERPINE1, SERPINH1, SGK1, SH2D2A, SH2D5, SHC3, SHCBP1, SHOC1, SIGLEC1, SIGLEC12, SIK1, SIX4, SKA1, SLAMF8, SLAMF9, SLC11A1, SLC16A10, SLC16A3, SLC20A1, SLC22A4, SLC2A3, SLC2A4RG, SLC2A9, SLC31A2, SLC37A2, SLC38A2, SLC39A8, SLC43A3, SLC5A3, SLC7A5, SLC9A7, SLCO1B1, SLCO1B3, SLFN5, SMARCA1, SNAI2, SNAPC1, SNCG, SOD2, SOX12, SP6, SPAG5, SPHK1, SPOCD1, SPRR1A, SPRR1B, SPRR2A, SRGN, SRPX2, ST6GALNAC2, ST6GALNAC5, ST8SIA1, STAT1, STC2, STK17A, STMN3, STRAP, SYT12, SYTL3, TAF4B, TANC2, TATDN1, TBC1D2, TBC1D31, TCF7L1, TCHH, TDO2, TEDC2, TENT5B, TEX30, TFAP2C, TGFB1, TGFB2, TGFBI, TGM1, TGM2, THBD, THBS1, THBS2, THSD1, TIAM1, TICRR, TIFA, TIGIT, TINCR, TK1, TLR2, TLR6, TM4SF19, TMEM132A, TMEM158, TMEM237, TMEM40, TMEM91, TMPRSS11E, TMTC3, TNC, TNFAIP3, TNFAIP6, TNFRSF18, TNFRSF6B, TNFRSF9, TNIP3, TNNI2, TNNT1, TOX2, TP63, TP73, TPBG, TPD52L1, TPD52L2, TPST2, TPX2, TRAIP, TREM1, TRIP13, TROAP, TRPS1, TSPAN4, TSPAN6, TTK, TUBA1C, TUBB6, TUT4, TWIST1, TYMP, TYMS, UBE2C, UBE2E2, UBE2S, UBE2T, UBTD1, UHRF1, ULBP2, UPK3B, UPK3BL1, UPP1, USP31, VAMP5, VASN, VEGFC, VENTX, VGLL3, VIM, VRK1, WARS1, WASF1, WBP11, WDHD1, WDR86, WEE1, WNT3, WNT7B, XG, XRCC2, XRCC3, YIF1B, ZBED2, ZC3H12C, ZFP36L1, ZNF114, ZNF385A, ZNF697, ZNF750, ZNRD2
Column: 42003_2026_10685_MOESM4_ESM.xlsx-Bailey_Squamous_Signature-CSDA

Genes (8): A1CF, CDH17, HNF1A, HNF4A, HNF4G, LDHA, MYC, VEGFA
Column: 42003_2026_10685_MOESM5_ESM.xlsx-Supplemental_Figure_1B-AsPC-1_24_hours; 42003_2026_10685_MOESM5_ESM.xlsx-Supplemental_Figure_1B-AsPC-1_72_hours; 42003_2026_10685_MOESM5_ESM.xlsx-Supplemental_Figure_1B-HPAF-II_24_hours; 42003_2026_10685_MOESM5_ESM.xlsx-Supplemental_Figure_1B-HPAF-II_72_hours; 42003_2026_10685_MOESM5_ESM.xlsx-Supplemental_Figure_1B-UM5_24_hours; and 3 more

Paper: PMC13782586 (part 3 of 3)
